Paper: PMC10243915 (part 7 of 17)
Source: Rummagene, which extracts columns of genes from supplementary tables. Genes are given as human symbols even where the study used another organism, and not in the table's order.

Column: uxad037_suppl_supplementary_table_s1b-table_s3b.pdf-329-TLL2
Caption: response to symbionts, defense response to viruses, and transcription coregulator activity (Fig. 1C–F and **Supplementary Table S2**)  Click here for additional data file
Genes (30): C6orf163, ZNF837, CNMD, MYL2, RNH1, WWP1, IQUB, COMP, ZNF786, ZNF883, TAF10, KRTAP9-4, LMO3, GRIA2, CEP350, MCL1, PKIB, DISP1, CARNS1, POLA1, SLC30A7, KCNJ10, STRAP, NBDY, PPM1L, U2AF1, HPCAL4, SOX1, ELOA2, CLDN2

Column: uxad037_suppl_supplementary_table_s1b-table_s3b.pdf-330-PAFAH1B2
Caption: response to symbionts, defense response to viruses, and transcription coregulator activity (Fig. 1C–F and **Supplementary Table S2**)  Click here for additional data file
Genes (36): BBIP1, EREG, ZSCAN9, LEMD1, HSPD1, NFASC, SCUBE2, CTSB, TSPAN6, JAKMIP2, LRPPRC, SAT2, SPTLC2, RBBP6, GPR85, MRGPRX1, ZBTB34, CCT8, RAD51B, KCNMB4, PKD1L2, LRRTM4, ASMT, TPTE, CA11, PPAT, GNPTG, FBXL4, GYG2, HSPB2, ERLIN1, COL22A1, EXOSC7, LAMC3, NWD2, GGTA1

Column: uxad037_suppl_supplementary_table_s1b-table_s3b.pdf-331-LRRC73
Caption: response to symbionts, defense response to viruses, and transcription coregulator activity (Fig. 1C–F and **Supplementary Table S2**)  Click here for additional data file
Genes (36): RAB27A, RNF8, OR51E2, NLGN1, POLR2C, PKD2L1, GTF2H4, FAM111B, H2BC3, ACSM2A, DRAXIN, PPARG, PLEK2, DPF3, TMEM213, BCL2L13, RPS5, CLSTN2, MYCN, MCM10, SFT2D3, DNAI1, LMAN1L, TRIM72, PRTFDC1, C4BPB, ADGRG3, TLCD2, DLX5, CDR2L, TRMT6, ACTC1, GPD1L, SIT1, LMOD1, SMPX

Column: uxad037_suppl_supplementary_table_s1b-table_s3b.pdf-332-ZNF571-AS1
Caption: response to symbionts, defense response to viruses, and transcription coregulator activity (Fig. 1C–F and **Supplementary Table S2**)  Click here for additional data file
Genes (33): CD80, SPRR1A, NEFH, IFNA14, RBM17, COLEC11, OR10H3, GPR6, DMKN, DOCK10, TIPE3, RUFY3, OPN1SW, TMEM138, SOSTDC1, RBM12B, TRNP1, IL21, TES, PLA2R1, DND1, DEFB119, LRRC27, ZNF780B, YWHAQ, FAM3B, ZC3H13, TBC1D28, SIGLEC8, ABCA9, IL1A, SLC7A5, GPAM

Column: uxad037_suppl_supplementary_table_s1b-table_s3b.pdf-333-MMRN2
Caption: response to symbionts, defense response to viruses, and transcription coregulator activity (Fig. 1C–F and **Supplementary Table S2**)  Click here for additional data file
Genes (33): CAPN3, PTN, SERINC2, RIC8B, MYO1A, LTB4R2, BCAR1, ADGRG6, CHRDL2, VDAC3, C1orf116, MAB21L3, TRIM16, STOML3, MAT1A, TAS2R41, GNAT1, ZNF81, UCK1, RILPL1, FGF17, UROS, CATSPER1, ZCCHC13, FMO1, SLPI, SPTY2D1, SIDT2, TSG101, GRIA1, TMEM106A, PKD2L2, LRRC46

Column: uxad037_suppl_supplementary_table_s1b-table_s3b.pdf-334-LINC00337
Caption: response to symbionts, defense response to viruses, and transcription coregulator activity (Fig. 1C–F and **Supplementary Table S2**)  Click here for additional data file
Genes (34): NQO2, IL3, C7orf57, STARD13, PPM1D, SOX21, DGLUCY, UCMA, PTGR3, MPI, ODF2, NPPC, HTR2C, RND2, CLXN, CACNB3, CADM1, CFAP57, C10orf71, PRDM10, RAET1E, SPINDOC, FOXK2, TRIL, PRRT2, STOX2, HELLS, CORO2B, PRTN3, NLGN4Y, PDE7B, COL21A1, DEFA5, IGFBP4

Column: uxad037_suppl_supplementary_table_s1b-table_s3b.pdf-335-C9orf50
Caption: response to symbionts, defense response to viruses, and transcription coregulator activity (Fig. 1C–F and **Supplementary Table S2**)  Click here for additional data file
Genes (26): BMP3, TENM4, TSPAN7, CPB2, NKX2-2, FAM167A, IBA57, EZR, MUC17, NEK11, STBD1, KCNS3, DPY19L2, IGSF21, CCER1, MTRFR, YIF1A, PINX1, NDUFV3, ACTR3C, PABIR1, DIPK1B, PHAF1, DHX36, SCML2, POLH

Column: uxad037_suppl_supplementary_table_s1b-table_s3b.pdf-336-RABEP2
Caption: response to symbionts, defense response to viruses, and transcription coregulator activity (Fig. 1C–F and **Supplementary Table S2**)  Click here for additional data file
Genes (34): XPNPEP1, CD300A, NOP10, ZMYND19, FCAMR, TRPV3, RHPN2, MCAT, ETV5, CCDC185, BAAT, GTF3C4, WDR19, MYBPC3, PRSS21, LENEP, RNF175, TAS2R3, BAD, ZNF397, FBN2, IL36A, CHRNB4, TRIML1, ACADL, CYP4A11, THTPA, B3GAT1, JUNB, DLX6, FAM90A1, PROCR, DCAF12, CD200R1

Column: uxad037_suppl_supplementary_table_s1b-table_s3b.pdf-337-DDAH1
Caption: response to symbionts, defense response to viruses, and transcription coregulator activity (Fig. 1C–F and **Supplementary Table S2**)  Click here for additional data file
Genes (34): PPL, AGFG2, SASH3, WFDC8, HYAL3, DIS3, LTBP4, ZNF354C, DPYSL5, PLPP4, SASH1, XAGE3, FGF13, CIB3, RNF5, FAM47A, NT5DC4, MBNL3, PLCXD3, CDC42EP4, GMDS, ZNF541, PTPRE, SLC4A8, PTPN12, CRYBB2, RIC3, AMER2, MON1A, EPB41L4A, SMAD9, NEGR1, GRIN2A, DPP10

Column: uxad037_suppl_supplementary_table_s1b-table_s3b.pdf-338-DEPDC1
Caption: response to symbionts, defense response to viruses, and transcription coregulator activity (Fig. 1C–F and **Supplementary Table S2**)  Click here for additional data file
Genes (32): EGFL6, RHBDL2, RPGRIP1L, EMILIN3, NUP50, DIABLO, ANGPTL6, WFDC1, TSPAN1, RGMA, ZNF141, ZBTB42, TM4SF5, NR2F1, PSG9, PDE4A, PINLYP, TRAF5, KLHDC8A, ERC2, MYLK4, TEX46, PDZRN4, LUZP2, ZNF804B, ALG12, ZNF674, ANKRD18B, TRIP10, TMEM253, DNTT, AASDH

Column: uxad037_suppl_supplementary_table_s1b-table_s3b.pdf-339-SPATA3
Caption: response to symbionts, defense response to viruses, and transcription coregulator activity (Fig. 1C–F and **Supplementary Table S2**)  Click here for additional data file
Genes (35): ATXN7, CREB3L2, MANEAL, SULT2A1, RPGR, SCAND1, POLG2, LPAR4, NOXO1, C2, CD1E, ARMH3, EN2, JAKMIP3, KLF1, TUBGCP5, CYP24A1, FBXL2, PF4V1, NOSIP, GRB7, CBX2, CD79A, GINS3, LRCH1, BLTP3A, MRGPRX2, GOLGA1, TEX38, WDR87, ZC3HAV1, OOSP2, GALNT12, EFNB2, USP27X

Column: uxad037_suppl_supplementary_table_s1b-table_s3b.pdf-340-LOC100128554
Caption: response to symbionts, defense response to viruses, and transcription coregulator activity (Fig. 1C–F and **Supplementary Table S2**)  Click here for additional data file
Genes (31): OR5I1, TIRAP, TNNI2, PLEKHA4, ELANE, C3orf62, JMJD6, CLGN, ZFYVE21, PRR30, SEMG1, TADA2A, TIMD4, GARNL3, ENTPD1, KLHL8, UNC79, KCNK9, ROM1, TSPAN31, C7, ZNF286A, SCML1, GOLGA7B, SRA1, C22orf15, STX3, PCOLCE2, DCST1, MROH2B, SPACA1

Column: uxad037_suppl_supplementary_table_s1b-table_s3b.pdf-341-PODXL
Caption: response to symbionts, defense response to viruses, and transcription coregulator activity (Fig. 1C–F and **Supplementary Table S2**)  Click here for additional data file
Genes (32): CSN3, AOC2, SCGB1A1, MAGEA10, F2RL3, C6orf118, CPXM1, TCHH, ACAD9, HGFAC, ATG9B, EFHB, IL2, DGKK, SCN11A, NUP210L, LHFPL5, KIR3DL3, TMEM52, HNRNPR, GDF15, IRF1, CD180, DMRTC2, RIPPLY1, RPS11, MSLN, ARHGAP44, FOSL1, CIRSR, LMNTD2, IL26

Column: uxad037_suppl_supplementary_table_s1b-table_s3b.pdf-342-PDE4DIP
Caption: response to symbionts, defense response to viruses, and transcription coregulator activity (Fig. 1C–F and **Supplementary Table S2**)  Click here for additional data file
Genes (32): KCNE3, SMIM3, SRP72, CDKL1, PPP2R2A, SCG2, PRKAA2, BLM, ARMH1, POU3F1, EFHC2, EVA1C, OR2F2, SLC2A12, GSC2, SIK2, TLR5, RNF144B, FBXO34, QKI, CHRNA5, TMEM130, UPP1, FAM216B, RRN3, MPP4, ZFP14, RNF17, ACSM1, VN1R3, SLC31A2, COPG2

Column: uxad037_suppl_supplementary_table_s1b-table_s3b.pdf-343-LOC100507557
Caption: response to symbionts, defense response to viruses, and transcription coregulator activity (Fig. 1C–F and **Supplementary Table S2**)  Click here for additional data file
Genes (31): ADAM21, ANGPT2, EARS2, RPL15, CFAP99, COP1, CRYL1, MRPS25, CXCL16, ELMO2, PLGLB2, PLA2G1B, CLMB, MMP10, ULK4, BMP5, HLA-DQB1, HMBS, RPS23, RGSL1, CLCN1, GNB5, NKX6-2, TBX19, RAB32, HBM, KIF4A, SPACA7, VNN1, PLVAP, ABCB11

Column: uxad037_suppl_supplementary_table_s1b-table_s3b.pdf-344-ATP2B2
Caption: response to symbionts, defense response to viruses, and transcription coregulator activity (Fig. 1C–F and **Supplementary Table S2**)  Click here for additional data file
Genes (30): GFM1, EPG5, DEPDC7, SMIM10, FKBP9, ILDR2, SMIM2, ALDH3A1, TMEM203, RAD21, TENT5B, CCNE1, MYOC, ZNF497, ETF1, SSUH2, BIN3, IL22RA2, ADAM22, PLIN1, DLL1, TRIM13, IRAG2, INSYN1, SAMHD1, ST6GAL2, DYNLRB2, FAM9A, PFN4, FOXB1

Column: uxad037_suppl_supplementary_table_s1b-table_s3b.pdf-345-LINC00504
Caption: response to symbionts, defense response to viruses, and transcription coregulator activity (Fig. 1C–F and **Supplementary Table S2**)  Click here for additional data file
Genes (29): LSMEM1, CHD9, LY75, TKTL2, VMO1, LONRF3, C9orf78, GJD4, MLF2, LRFN2, UGT2B15, CRYGD, ALOX12B, LRMDA, CZIB, NAALAD2, UMODL1, PCDHB8, STARD9, TBX1, YJEFN3, LNPEP, PPP1R16A, ZNF80, LRRIQ1, GARIN6, CCL11, TMEM53, ALKBH2

Column: uxad037_suppl_supplementary_table_s1b-table_s3b.pdf-346-RCCD1
Caption: response to symbionts, defense response to viruses, and transcription coregulator activity (Fig. 1C–F and **Supplementary Table S2**)  Click here for additional data file
Genes (30): MAD2L2, FOXD2, CAPZA3, NCAM1, HSPB8, H2BC13, CNGA3, GIPC2, FBXO32, TJP3, PLEKHG5, SLC30A8, NRIP3, PADI3, OGN, SCNN1A, DDX5, CDV3, ANKS3, ADM5, GFRA2, SH3D19, MAGEA1, GOLPH3, KIF12, IFI27L1, RGS11, ZNF697, PDE9A, TXNDC8

Column: uxad037_suppl_supplementary_table_s1b-table_s3b.pdf-347-GAPLINC
Caption: response to symbionts, defense response to viruses, and transcription coregulator activity (Fig. 1C–F and **Supplementary Table S2**)  Click here for additional data file
Genes (28): ZNF488, MYO1H, SH3TC2, POFUT3, SLC2A1, GGN, CNKSR3, CCL23, C6orf47, KCTD11, TH, RPA2, ZNF121, KDM8, TGIF2LY, UBE2Z, KALRN, MROH7, LHX5, NES, CHRAC1, NID2, ABHD6, METTL8, CD300LF, IFRD2, NBPF20, CNPY1

Column: uxad037_suppl_supplementary_table_s1b-table_s3b.pdf-348-PHYHD1
Caption: response to symbionts, defense response to viruses, and transcription coregulator activity (Fig. 1C–F and **Supplementary Table S2**)  Click here for additional data file
Genes (34): SH3YL1, THOC6, PDP2, RTN4RL1, ID2, ANKFY1, SYNM, SHOX, SCNN1B, HAND2, HSPB9, GUF1, EIF4E2, ADCYAP1, OSBPL11, CELF4, ASB12, APOF, SPTLC3, MAP3K20, VN1R4, VPS41, KEL, DHCR24, ACSS3, PWWP2B, SPG11, ASPN, RP1L1, EFCAB11, C8orf33, TACO1, SMAD4, SHANK2

Column: uxad037_suppl_supplementary_table_s1b-table_s3b.pdf-349-LOC101927723
Caption: response to symbionts, defense response to viruses, and transcription coregulator activity (Fig. 1C–F and **Supplementary Table S2**)  Click here for additional data file
Genes (30): CC2D1B, B3GLCT, DARS2, ABCC8, TNFRSF21, ACTN3, CIMIP5, CADPS, SELENOP, ZNF148, CHCHD6, MRPS10, ITIH4, SERPINB5, LILRB5, TAF9B, RIPK2, ADAR, PCDH7, MAGEA8, KRT9, RETN, RIBC2, RAI14, ERFE, FIGN, CCT5, UCP3, ARSL, TTLL11

Column: uxad037_suppl_supplementary_table_s1b-table_s3b.pdf-350-FCRL3
Caption: response to symbionts, defense response to viruses, and transcription coregulator activity (Fig. 1C–F and **Supplementary Table S2**)  Click here for additional data file
Genes (30): MED6, DAP3, KIR2DS3, ASB3, USP12, GPBAR1, FAAP24, GOT1L1, DARS1, RFX6, POMT1, EPO, SLC9B2, ZFP28, RAB8A, PEF1, NLRP2B, TAF6L, DNAJC5G, SOBP, EYA4, CFAP251, GRIPAP1, ALCAM, TARBP2, BICDL1, IPO5, HAS2, GLYATL2, NOTCH1

Column: uxad037_suppl_supplementary_table_s1b-table_s3b.pdf-351-RPGRIP1
Caption: response to symbionts, defense response to viruses, and transcription coregulator activity (Fig. 1C–F and **Supplementary Table S2**)  Click here for additional data file
Genes (31): CFAP61, SLC39A13, SDCBP, FOLH1, OSR2, SACK1C, BLACAT1, CD55, C16orf89, TLR9, ZNF594, IFNA8, GRM6, DOCK1, ARHGEF26, OR11A1, MPPED1, LHX2, KIRREL2, ATP6V1C2, C6, MNS1, MRGPRX4, RND3, ZDHHC1, MT3, CHCHD7, EFEMP1, FRMD7, LOXL2, MED27

Column: uxad037_suppl_supplementary_table_s1b-table_s3b.pdf-352-MRTO4
Caption: response to symbionts, defense response to viruses, and transcription coregulator activity (Fig. 1C–F and **Supplementary Table S2**)  Click here for additional data file
Genes (31): CDON, GPR15LG, CISH, MLKL, ESPL1, RAP2B, MED11, MIB1, FABP6, TMPRSS13, ZNF787, CYB5R5, KCNT2, IRAK2, USP31, PXYLP1, MANSC1, DENND4C, IL25, F2R, LYPD8, PID1, ITPA, POLR1G, NPM1, DUSP21, ARSG, COL4A6, RANGRF, JPH1, DRD1

Column: uxad037_suppl_supplementary_table_s1b-table_s3b.pdf-353-PQLC1
Caption: response to symbionts, defense response to viruses, and transcription coregulator activity (Fig. 1C–F and **Supplementary Table S2**)  Click here for additional data file
Genes (26): TMEM176A, PGLS, LRRC31, C8orf58, HLA-DPA1, IL17RD, PROM1, LRRD1, SAMD5, RNASE11, RCVRN, ADNP, TMEM147, PSG4, TRAPPC8, LASP1NB, NLRP2, MAP1LC3B2, MYO18B, ENTPD3, RALYL, TMEM259, FTHL17, EPOR, FBXO39, ZNF485

Column: uxad037_suppl_supplementary_table_s1b-table_s3b.pdf-354-PLD5
Caption: response to symbionts, defense response to viruses, and transcription coregulator activity (Fig. 1C–F and **Supplementary Table S2**)  Click here for additional data file
Genes (28): IL36RN, CIMIP2C, PHETA2, ARHGAP36, CLMP, SMTNL2, MFAP2, USP10, FCGR3B, ADAM23, BTN3A2, ADGRL2, ABRA, CDNF, ANKRD53, HTR2A, MN1, BAIAP2, ZIC1, FABP1, ZNF583, HEMK2, WARS1, SPANXB1, TBKBP1, WFDC10A, DZIP1, RIMS2

Column: uxad037_suppl_supplementary_table_s1b-table_s3b.pdf-355-COLEC10
Caption: response to symbionts, defense response to viruses, and transcription coregulator activity (Fig. 1C–F and **Supplementary Table S2**)  Click here for additional data file
Genes (30): PDE1A, CCKBR, GTF2A1L, HELB, PARM1, PCBD2, THEM6, S1PR3, PTMS, RAB2B, KCNH2, MAP7D3, SEL1L2, ADCYAP1R1, CLVS2, USP43, FBXW10B, ITIH1, FICD, RAD50, LHCGR, FAM89B, CACNA1B, DHRS12, ANKLE2, LY6K, RIPPLY2, C12orf42, PRORP, COLGALT2

Column: uxad037_suppl_supplementary_table_s1b-table_s3b.pdf-356-HOTAIR
Caption: response to symbionts, defense response to viruses, and transcription coregulator activity (Fig. 1C–F and **Supplementary Table S2**)  Click here for additional data file
Genes (30): CAMK1, APEX1, CST7, GAGE1, CDCA3, CHST8, AKR1E2, GABRA2, APC, PRIMA1, KERA, TFAP2A, TCEAL7, SLC40A1, LMTK3, KRTAP8-1, GJD3, PTCD2, MBL2, DEFB125, ANXA10, CXCL12, WFDC13, IGSF9, TMPRSS3, UBE2D1, DLG2, SHC4, KLHL35, S100A13

Column: uxad037_suppl_supplementary_table_s1b-table_s3b.pdf-357-CAPSL
Caption: response to symbionts, defense response to viruses, and transcription coregulator activity (Fig. 1C–F and **Supplementary Table S2**)  Click here for additional data file
Genes (29): BMP8B, ODR4, OXLD1, PHF24, MPZL3, ERCC4, TEKT3, ZFP2, ZBTB22, TTLL13, NINJ1, H2BC9, SLBP, ADAMTS3, CNR1, MTHFSD, YIPF5, LRRC8E, TRMU, LCA5, FAM24B, KLHL41, PARK7, FAM78B, C9, FSCB, SPATA9, FN1, LRAT

Column: uxad037_suppl_supplementary_table_s1b-table_s3b.pdf-358-MC4R
Caption: response to symbionts, defense response to viruses, and transcription coregulator activity (Fig. 1C–F and **Supplementary Table S2**)  Click here for additional data file
Genes (34): CCDC30, PIK3R6, CTPS1, C20orf144, SLC35G3, ALDH1A3, GPR87, RHOJ, LSAMP, AQP11, DLEU7, SLC25A5, HSD11B1, TOB1, ADCY10, MTARC2, ZPBP2, ATP6V1B1, SLC25A48, TIMP4, KCNE1, FBXO9, AGT, MAGEB18, HOOK1, PDLIM5, FGF19, GTPBP1, ENTREP2, KLHL2, ANKRD18A, FAM20A, ARL15, AKIRIN2

Column: uxad037_suppl_supplementary_table_s1b-table_s3b.pdf-359-NAV2-IT1
Caption: response to symbionts, defense response to viruses, and transcription coregulator activity (Fig. 1C–F and **Supplementary Table S2**)  Click here for additional data file
Genes (28): PSMB4, HMGB3, ASNS, MDGA2, ZSCAN4, SALL3, BTBD17, LAMB2, CDKL5, PNPLA5, GLIPR1, DUSP7, TRAIP, SESN1, ANO3, SPEF1, TRMT13, HOMER3, DOK2, PATE2, FZD3, PALLD, VWA3B, TAS2R38, IFNA16, MFAP4, DNER, B3GALT4

Column: uxad037_suppl_supplementary_table_s1b-table_s3b.pdf-360-NALCN
Caption: response to symbionts, defense response to viruses, and transcription coregulator activity (Fig. 1C–F and **Supplementary Table S2**)  Click here for additional data file
Genes (30): SMU1, WDR26, PCGF3, SLC22A9, PXT1, CA8, RABAC1, NECTIN4, FIBP, ISY1, CYP2B6, FGF11, TPGS2, MSX2, CLN8, INAVA, ASB9, EOLA1, ZNF681, GNAT2, HPS1, SPMIP9, PIMREG, WNT7A, TENM2, F7, LGR6, PHOSPHO1, CRYAB, CYB561A3

Column: uxad037_suppl_supplementary_table_s1b-table_s3b.pdf-361-ERP29
Caption: response to symbionts, defense response to viruses, and transcription coregulator activity (Fig. 1C–F and **Supplementary Table S2**)  Click here for additional data file
Genes (28): SUSD5, SLC6A16, BHLHE41, TNFRSF25, MGST2, PSMD7, CCDC169, TTC36, ZSCAN20, HNRNPL, GGA2, ZNF524, UGGT2, TPPP3, REG3A, TIMM9, MKLN1, EDN2, STMN1, PIEZO2, TTI2, ANKRD40CL, VTI1B, DCTPP1, TRMT9B, NKX2-1, ERVH48-1, ZNF835

Column: uxad037_suppl_supplementary_table_s1b-table_s3b.pdf-362-OR4C1P
Caption: response to symbionts, defense response to viruses, and transcription coregulator activity (Fig. 1C–F and **Supplementary Table S2**)  Click here for additional data file
Genes (26): MNX1, CCNB1IP1, SCNN1G, POU3F4, TRIM10, C9orf57, FAM163A, MLANA, SV2B, PLAGL1, ACSBG2, UROC1, TMOD1, SCN7A, GPR146, AQP10, METTL1, CAMK2N1, ACOX3, USP47, STAG3, ARL11, MORC4, SPCS1, EXOC2, SLC22A24

Column: uxad037_suppl_supplementary_table_s1b-table_s3b.pdf-363-ANKRD26P3
Caption: response to symbionts, defense response to viruses, and transcription coregulator activity (Fig. 1C–F and **Supplementary Table S2**)  Click here for additional data file
Genes (33): ZNF554, CLDN14, LARS2, EEF1A2, UTY, ODAD3, ERICH3, FCRL5, DPY19L3, NID1, TNFRSF4, PIGV, LHX6, SNRNP25, FBXW8, SIGLEC9, GET4, QTGAL, AHDC1, WNT1, COL4A5, SCART1, DSG2, PAX2, C1QTNF4, MROH2A, RAB3B, MMP12, SLC43A3, INSC, LYRM4, WFDC11, HSD3B7

Column: uxad037_suppl_supplementary_table_s1b-table_s3b.pdf-364-ADGRG7
Caption: response to symbionts, defense response to viruses, and transcription coregulator activity (Fig. 1C–F and **Supplementary Table S2**)  Click here for additional data file
Genes (29): CILP2, CD1B, MMP20, TAS2R7, BICC1, PLAC8L1, ANGPT4, EIF3M, CPNE4, DAOA, SI, TRIM50, RNF182, ADAMTS6, IGFBP1, IZUMO1, ADGRD1, THYN1, CIMIP2A, ZNF503, TLCD4, ZBTB8A, TNFAIP2, CNTN3, SPRY2, OLFML2A, NRP2, STARD5, NUDT12

Column: uxad037_suppl_supplementary_table_s1b-table_s3b.pdf-365-CTNNA3
Caption: response to symbionts, defense response to viruses, and transcription coregulator activity (Fig. 1C–F and **Supplementary Table S2**)  Click here for additional data file
Genes (32): KCNA1, PRAP1, RNF214, DPP7, ACCS, PPP1R14C, TXNDC11, CIB1, TSEN34, PMF1, GORASP1, SMIM21, CTTNBP2, PJVK, CX3CL1, UGT2A3, KIF26A, TNIP2, CH25H, KRT72, CPS1, NTSR2, MCF2L2, SCN4B, MXD1, ARMCX6, IAH1, OR12D3, ALPP, IL4, CLCNKB, TLR10

Column: uxad037_suppl_supplementary_table_s1b-table_s3b.pdf-366-ANKRD27
Caption: response to symbionts, defense response to viruses, and transcription coregulator activity (Fig. 1C–F and **Supplementary Table S2**)  Click here for additional data file
Genes (29): GNG8, KCNA2, CLINT1, SEMA3B, NAPA, CLDN3, APOD, MAMLD1, PATJ, SPRY1, ARIH2, RPL36, TIMM23, LIX1, HCAR3, TRIM15, CIP2A, MMD, ADGRF5, LOC102724250, KCNJ14, LTF, KANSL1L, BPHL, ZNHIT2, AMELX, LHPP, MPZ, SULT4A1

Column: uxad037_suppl_supplementary_table_s1b-table_s3b.pdf-367-TMEM75
Caption: response to symbionts, defense response to viruses, and transcription coregulator activity (Fig. 1C–F and **Supplementary Table S2**)  Click here for additional data file
Genes (26): JCAD, OR1D5, PNMA8A, HMCN1, PRR5L, DCST2, INHBE, SYNGR4, SNCAIP, GARIN2, GLRA3, ATP1A2, ZDHHC19, RAX2, SBNO2, RPE65, CDC50B, GAD2, ZKSCAN2, MACROH2A2, BMPR1A, CAPRIN2, CPNE5, SLIT1, MAGEB1, TROAP

Column: uxad037_suppl_supplementary_table_s1b-table_s3b.pdf-368-PCDH8
Caption: response to symbionts, defense response to viruses, and transcription coregulator activity (Fig. 1C–F and **Supplementary Table S2**)  Click here for additional data file
Genes (31): NR2C2, ASPA, H2AC25, CCL16, SRRM5, TRIM55, GALNT13, HACL1, VPS33A, SLC2A9, ECD, OLFM2, CACNB4, IL20, TRIM56, YIPF1, NXF3, ZNF513, OBSL1, ZNF517, WFIKKN2, TARBP1, ZBBX, MAGEB3, GUK1, B4GALT6, GDNF, AQP4, PSG5, MYCT1, MTUS1

Column: uxad037_suppl_supplementary_table_s1b-table_s3b.pdf-369-GABRG3-AS1
Caption: response to symbionts, defense response to viruses, and transcription coregulator activity (Fig. 1C–F and **Supplementary Table S2**)  Click here for additional data file
Genes (26): LIN37, SETD1A, OR7E24, TCF3, C20orf204, MAP10, HTRA4, NECAB1, HFM1, HMGCR, AK9, P2RY13, KRT33B, DBF4B, ESYT3, CUL4A, NUDT9, CD2BP2, CRYGA, BRINP3, ASCL5, C8G, TET1, EDNRB, DNAH17, HTR3B

Column: uxad037_suppl_supplementary_table_s1b-table_s3b.pdf-370-LOC101928314
Caption: response to symbionts, defense response to viruses, and transcription coregulator activity (Fig. 1C–F and **Supplementary Table S2**)  Click here for additional data file
Genes (28): RRP7A, CACNA1F, TMEM150C, GCHFR, FRMPD1, KRT83, GPR78, OR8B2, CA9, ZNF329, TJP2, C1orf105, PAOX, PRDM13, CHSY3, BHLHE23, TAAR8, MEP1B, ACMSD, UBXN10, UNC80, TEX44, PRKG2, OR5K1, RAPGEF4, LIPJ, WDR97, SERPIND1

Column: uxad037_suppl_supplementary_table_s1b-table_s3b.pdf-371-IRF2BP1
Caption: response to symbionts, defense response to viruses, and transcription coregulator activity (Fig. 1C–F and **Supplementary Table S2**)  Click here for additional data file
Genes (28): LNX1, CCDC24, TULP4, GRAPL, EDDM3B, PRAMEF12, ARHGAP6, C22orf31, RGS3, HRG, GPR37, TRIT1, RHOBTB1, TFAP2C, ELOVL5, NUBP1, DDX43, MMACHC, UGT2B28, ZIC5, CDK5, FBXO45, DNAH2, FAM43B, GLI1, SIAH1, SLC35G2, PIRT

Column: uxad037_suppl_supplementary_table_s1b-table_s3b.pdf-372-CRYBB2P1
Caption: response to symbionts, defense response to viruses, and transcription coregulator activity (Fig. 1C–F and **Supplementary Table S2**)  Click here for additional data file
Genes (32): C5AR2, GSTM3, EML1, SHF, NANOS2, SLC28A1, PRDX5, GRAMD2A, ABCD1, SRSF10, SRARP, ZSWIM3, MTF2, TSPAN2, FUOM, KCNE5, ARNT2, ZNF99, ALKBH6, MFAP5, DMGDH, ADGRF4, HNRNPA3, SNX7, ITPKA, SLC16A2, XAB2, GSTCD, ALX4, PLD6, AFDN, ZNF664

Column: uxad037_suppl_supplementary_table_s1b-table_s3b.pdf-373-KRTAP9-8
Caption: response to symbionts, defense response to viruses, and transcription coregulator activity (Fig. 1C–F and **Supplementary Table S2**)  Click here for additional data file
Genes (28): ZNF556, PLD4, PCDHA5, PNN, TLE1, RUVBL1, HSPA9, RHOV, MVB12B, PLAUR, NPHP1, DNASE2B, MARVELD3, OLIG3, MRPS27, PAMR1, C5orf46, LIN7B, TMEM141, HLA-DRB1, RGS9, LCE1B, MUC15, MMP7, LMNTD1, CDPF1, CITED2, DYNC2I2

Column: uxad037_suppl_supplementary_table_s1b-table_s3b.pdf-374-LINC00641
Caption: response to symbionts, defense response to viruses, and transcription coregulator activity (Fig. 1C–F and **Supplementary Table S2**)  Click here for additional data file
Genes (27): SPRED2, SLC25A15, STMN2, UNKL, PLPP7, TPD52L1, ZNF248, TRIML2, HES6, METTL13, TMEM121B, LONRF2, B3GAT2, PRMT7, GUCY1B1, ZNF90, EN1, BTNL8, TOM1L1, BDKRB2, RIBC1, STEAP2, NICOL1, ZFYVE26, IRX4, ADAMTSL3, ANKLE1

Column: uxad037_suppl_supplementary_table_s1b-table_s3b.pdf-375-C19orf18
Caption: response to symbionts, defense response to viruses, and transcription coregulator activity (Fig. 1C–F and **Supplementary Table S2**)  Click here for additional data file
Genes (30): CLTB, SPACA6, LYG1, NTSR1, ARHGAP27, PCCB, LELP1, ACOXL, CSF2, TACSTD2, STRADB, COL15A1, CLP1, CD33, KRTAP4-4, ADGRV1, ZNF703, MTMR7, SH3TC1, ACSL1, KIF25, SLC13A5, MME, DNALI1, ALDH1L1, PLOD1, RNF208, PHF21B, LIN54, TMEM158

Column: uxad037_suppl_supplementary_table_s1b-table_s3b.pdf-376-NPAP1
Caption: response to symbionts, defense response to viruses, and transcription coregulator activity (Fig. 1C–F and **Supplementary Table S2**)  Click here for additional data file
Genes (29): POU2AF1, ATOH1, MLLT3, PLEKHS1, RPP25, HLA-DOA, ZNF677, CCM2L, GABRA5, CCDC7, MYO16, MAPK13, SLC8A3, KCNG1, RNF145, TTYH3, ASTN2, UCHL1, PKP2, KMT5A, DIO1, MYH1, SLC24A2, ZNF143, AGRN, TMEM151A, SFTA2, RSPO3, HLA-DQB2

Column: uxad037_suppl_supplementary_table_s1b-table_s3b.pdf-377-TRPT1
Caption: response to symbionts, defense response to viruses, and transcription coregulator activity (Fig. 1C–F and **Supplementary Table S2**)  Click here for additional data file
Genes (29): SMAD5, NTF3, TAS2R45, CCDC127, TBC1D2, STPG3, EME1, UBQLN3, KIF27, AHR, GATD3, FBXL16, CNNM4, HNF4G, AK2, EEF2KMT, CABCOCO1, MARCKS, GLB1L3, CCDC184, ACOT6, PGM5, CTXN1, GSTT1, MAL2, SELENBP1, TOPORS, GMPR, MAP1LC3B

Column: uxad037_suppl_supplementary_table_s1b-table_s3b.pdf-378-CYAT1
Caption: response to symbionts, defense response to viruses, and transcription coregulator activity (Fig. 1C–F and **Supplementary Table S2**)  Click here for additional data file
Genes (25): SLC9A2, LYPD1, TEX264, RBM24, CPA2, CNTNAP2, AFG2B, RAD21L1, STARD7, GPR34, LAMTOR4, GHR, CYSLTR2, CPVL, SLC14A1, OR2S2, GSX1, SLC16A1, CIMAP1C, ZNF619, CCDC120, STK36, COL9A2, ADGRA2, SMIM22

Column: uxad037_suppl_supplementary_table_s1b-table_s3b.pdf-379-KIAA1211
Caption: response to symbionts, defense response to viruses, and transcription coregulator activity (Fig. 1C–F and **Supplementary Table S2**)  Click here for additional data file
Genes (29): ERVMER34-1, FNDC9, ZNF451, SLC5A3, TMEM234, MARS2, CFAP58, SAMD13, SAP18, BCHE, CDH4, OR10J1, GABRB2, KCNS2, GALNTL5, CRIM1, ATP13A4, TRPM5, SLC25A17, ROR1, GNA15, UBE2B, ARHGAP39, SIX3, CALN1, RBP5, PRELID3A, SLC11A2, TYRP1

Column: uxad037_suppl_supplementary_table_s1b-table_s3b.pdf-380-PP2672
Caption: response to symbionts, defense response to viruses, and transcription coregulator activity (Fig. 1C–F and **Supplementary Table S2**)  Click here for additional data file
Genes (26): RGS17, MISO1, GPRC5C, SUSD4, PLK1, C19orf44, ELF1, FZD5, EIPR1, OR10C1, SNTG2, PRSS37, ST6GALNAC4, VSTM1, SYCP2L, BOK, RIMKLA, AQP2, G6PD, YAP1, ABCA12, PCNX2, PLCZ1, CT83, TRIM32, BMP10

Column: uxad037_suppl_supplementary_table_s1b-table_s3b.pdf-381-RNASEH2A
Caption: response to symbionts, defense response to viruses, and transcription coregulator activity (Fig. 1C–F and **Supplementary Table S2**)  Click here for additional data file
Genes (31): LCA5L, JUN, RRAD, SLC26A4, CDKAL1, RNF168, EFCC1, RETREG1, SPOCK1, KIF14, PWWP3B, NLE1, BPY2, EHF, CCDC160, TADA3, TBX3, ANKRD2, THBS3, FBXO27, NUP160, LRRC42, RPS19, EDDM3A, COPS6, SLC30A10, ARMCX2, GANC, TRH, LDHD, CFAP20DC

Column: uxad037_suppl_supplementary_table_s1b-table_s3b.pdf-382-GSDMC
Caption: response to symbionts, defense response to viruses, and transcription coregulator activity (Fig. 1C–F and **Supplementary Table S2**)  Click here for additional data file
Genes (30): FAM13C, TLR1, CA10, GCG, FGF20, PLOD2, FOXE1, HMGN5, ZNF568, HLA-G, MYO5B, LYRM7, CDC42EP5, NLRP10, KCNC1, NIBAN3, MOBP, FZD9, STON1, TPM1, LCT, SAR1A, GNG4, TMPRSS4, SURF1, PCDHB4, SLC6A14, KRT32, ANAPC2, TACC2

Column: uxad037_suppl_supplementary_table_s1b-table_s3b.pdf-383-DOLK
Caption: response to symbionts, defense response to viruses, and transcription coregulator activity (Fig. 1C–F and **Supplementary Table S2**)  Click here for additional data file
Genes (24): OR5J2, SPINK13, OR3A2, NCAM2, SH2D1B, RLN3, MAML2, PARP2, SRXN1, MYOM2, SPAG4, SH3GL3, ELOF1, PTPRT, SLC23A1, KRT25, ULK3, RAMP2, FAM162A, RBM28, PCDHB14, IFITM2, OR8B8, CARD14

Column: uxad037_suppl_supplementary_table_s1b-table_s3b.pdf-384-FAM192A
Caption: response to symbionts, defense response to viruses, and transcription coregulator activity (Fig. 1C–F and **Supplementary Table S2**)  Click here for additional data file
Genes (30): SYT8, XDH, ARHGEF10L, KCNJ3, SDR9C7, CASQ2, TMEM170A, MFAP1, NUFIP1, RP9, FAM228A, ST7L, DCLK3, ADPGK, EFNA2, NRSN2, LRP2BP, HHAT, EFCAB6, GMPS, FZD7, ZNF696, GLDN, NXPH1, CNRIP1, FAM217A, ANKRD16, HTN3, CD1C, CBARP

Column: uxad037_suppl_supplementary_table_s1b-table_s3b.pdf-385-GJB2
Caption: response to symbionts, defense response to viruses, and transcription coregulator activity (Fig. 1C–F and **Supplementary Table S2**)  Click here for additional data file
Genes (30): TIAL1, FKBP8, RP1, ZNF431, CASP8, ISCU, LDHAL6B, ETNK2, CDC14A, FSIP2, SPATS1, TMEM50A, ARC, TOPBP1, OR8D1, TMC5, GNG3, ADAM2, GBX1, MYZAP, TAS2R10, TPH2, FKBP1B, CFAP65, WDR72, PROK2, TEX26, IRX5, TIMM21, GTSF1L

Column: uxad037_suppl_supplementary_table_s1b-table_s3b.pdf-386-PRAME
Caption: response to symbionts, defense response to viruses, and transcription coregulator activity (Fig. 1C–F and **Supplementary Table S2**)  Click here for additional data file
Genes (27): PTTG2, FER1L5, PIH1D2, PER3, FOXA2, EYS, KCNN3, SSBP2, NXPH4, ACTR5, BCL7C, LRRC72, MPO, SARS2, ASAP2, MS4A15, KDM5D, ARHGAP22, FSTL5, SPATA31H1, ARL6IP4, PRPS1, NDFIP1, MYH6, TEC, CLIC6, LRRC66

Column: uxad037_suppl_supplementary_table_s1b-table_s3b.pdf-387-AXIN2
Caption: response to symbionts, defense response to viruses, and transcription coregulator activity (Fig. 1C–F and **Supplementary Table S2**)  Click here for additional data file
Genes (31): VCF1, RIPK1, LCN15, SERP2, PASK, KLHL31, PPP1R3A, HOXC10, PDE8B, TULP2, PAGE1, TMEM79, SPZ1, ZNF202, HUNK, PIGN, MYH2, ECM2, TLR8, NKX3-1, LETMD1, ROS1, PROS1, TEKT5, IQCF1, ALOX15, PP2D1, IFNE, AP5B1, TCF21, ATP2B3
